Source: Rummagene, which extracts columns of genes from supplementary tables. Genes are given as human symbols even where the study used another organism, and not in the table's order.

Genes (19): CXCL8, NFKBIA, CCL20, IL1B, ICAM1, CXCL2, TIMP1, IL6, MMP9, IL1A, CXCL6, CCL3, IL1RN, CXCR2, GAPDH, TLR2, VCAM1, IL18, CCL2
Column: fgene-10-01251.nxml--Gene_name
Caption: were summarized, and the top 10 genes with high log2 FC were listed in **Table 6**  The top 10 genes in selected module with high log2 FCCXCL8CXCL2IL8RBCXCL6GRO1IL6IL1BMMP9ICAM1TLR2

Genes (9): IL1B, CXCL2, CXCL8, ICAM1, CXCR2, IL6, TLR2, CXCL6, MMP9
Column: fgene-10-01251.nxml--Genes
Caption: were summarized, and the top 10 genes with high log2 FC were listed in **Table 6**  The top 10 genes in selected module with high log2 FCCXCL8CXCL2IL8RBCXCL6GRO1IL6IL1BMMP9ICAM1TLR2

Paper: PMC6915111
